Gene lists read by software from the paper's tables and supplementary files (Rummagene). Names were converted to human gene symbols, whatever the organism studied; row order is not kept.

Genes (6): TPM1 SCAMP2 XDH FGF6 PCK1 DUOX1
Column: 13039_2021_567_MOESM1_ESM.xlsx-Sheet1-Unnamed_4
Caption: hybridization intensities between homologs (73–89% of cells), in contrast to the control EA probe 3.3_**1**  Additional file 1. Table S1: ScFISH probes developed and validated to evaluate the extent of DA domains established with an anchor scFISH probe and conservation of DA between tissues

Paper: PMC8527651
